Paper: PMC3773023
Source: Rummagene, which extracts columns of genes from supplementary tables. Genes are given as human symbols even where the study used another organism, and not in the table's order.

Column: nihms488397.nxml--Unnamed_5
Caption: the EMX1 gene, one in the RNF2 gene, and one in the FANCF gene (**Table 1**)  On- and off-target mutations induced by RGENs designed to endogenous human genes“OT” indicates off-target sites (with numbering of sites as in Supplementary Table 2). Mismatches from the on-target (within the 20 bp region to which the sgRNA hybridizes) are highlighted as bold, underlined text. Mean indel mutation frequencies in U2OS.EGFP, HEK293, and K562 cells were determined as described in Online Methods. Genes in which sites were located (if any) are shown. All sites listed failed to show any evidence of modification in cells transfected with Cas9 expression plasmid and a control U6 promoter plasmid that did not express a functional sgRNA3.33 ± 0.42IGDCC3LOC116437CACNA2D15.0 ± 0.25FMN1PAX6PAPD7LAMA3SPNS3HDLBPABLIM1CALYACLY27.9 ± 0.52(abParts)MAXTPCN2SLIT1COMDA10.7 ± 0.50HCN1---
Genes (15): ABLIM1 ACLY CACNA2D2 CALY FMN1 HCN1 HDLBP IGDCC3 LAMA3 MAX PAX6 SLIT1 SPNS3 TENT4A TPCN2
